Paper: PMC13511149
Source: Rummagene, which extracts columns of genes from supplementary tables. Genes are given as human symbols even where the study used another organism, and not in the table's order.

Column: v1.xml-Table_1-Component
Genes (8): JAG2, NOTCH1, NOTCH3, DLL1, NOTCH4, DLL4, NOTCH2, JAG1
